Paper: PMC8956620
Source: Rummagene, which extracts columns of genes from supplementary tables. Genes are given as human symbols even where the study used another organism, and not in the table's order.

Column: 41598_2022_Article_8561.nxml--Gene_of_interest
Caption: single condition, Normal or HCM, were filtered by a Moran’s I statistic value above 0.**1**  Differentially expressed genes in normal and HCM IVS cellsACTA1ACTC1ADH1BC1RC1SC7CCL2CFDCILPCOL1A1COL6A1COL6A2CYR61FOSHES1IGFBP7JUNBMFAP4MS4A6AMYH7MYL2NEAT1PMEPA1POSTNS100A1SERPINF1TNNI3TNNT2
Genes (27): ACTA1, ACTC1, ADH1B, C1R, C1S, C7, CCL2, CCN1, CFD, CILP, COL1A1, COL6A1, COL6A2, FOS, HES1, IGFBP7, JUNB, MFAP4, MS4A6A, MYH7, MYL2, PMEPA1, POSTN, S100A1, SERPINF1, TNNI3, TNNT2
